Paper: PMC9189831 (part 2 of 3)
Source: Rummagene, which extracts columns of genes from supplementary tables. Genes are given as human symbols even where the study used another organism, and not in the table's order.

Column: jitc-2022-004688supp001.xlsx-S4-Unnamed_48
Genes (32): AGRN, ALDH1A3, ATP2C1, BRCA1, CDKN3, CLIC3, CYC1, EEF2K, EFNA1, GCH1, GEM, IDH1, IL10, ILF3, KCNJ8, LOC102724971, LOX, MAPKBP1, MEF2D, MUC6, NCK1, NPM1, ODC1, PFKP, PFN1, PMPCA, PSMB6, SEC11A, SHMT2, TFAP2C, TNF, TRAF2

Column: jitc-2022-004688supp001.xlsx-S4-Unnamed_49
Genes (29): ANKRD1, CA4, CCL24, CEBPB, CHFR, CTSB, CXCL6, ECHS1, EIF3B, FKBP1B, FLNB, GEN1, GINS3, GRHPR, KCNJ2, KIF20B, KLF4, LXN, MMP9, PDLIM1, PGM2, PIGU, PSAT1, PSMC1, S100A9, SHROOM2, SPOCK2, SSR3, ZCCHC3

Column: jitc-2022-004688supp001.xlsx-S4-Unnamed_50
Genes (27): ACTR3, BDKRB1, CCL4, CELSR1, COG2, DLD, DPAGT1, EDARADD, INCENP, KCNJ8, LCK, LOXL2, LSM4, MYH9, NDUFB5, NRIP1, OLFM4, PCNA, PSMD14, RAF1, RANBP1, RIMKLB, S100A8, SASS6, SLC35B1, UNG, VIPR1

Column: jitc-2022-004688supp001.xlsx-S4-Unnamed_51
Genes (24): ABCE1, ANG, CA2, CALR, CDC6, CHEK1, CNOT2, CTLA4, CXCL10, FAM162A, FRK, GLA, ITGB5, MEF2A, NSDHL, PCNT, PDK1, PFKP, RFC2, SNX11, SUPV3L1, TNFSF10, TRA2B, VCL

Column: jitc-2022-004688supp001.xlsx-S4-Unnamed_52
Genes (22): ARHGEF11, BIRC5, CCNB2, CEP135, FGFR3, GEMIN4, GSS, HDLBP, LDLR, METAP1, OXA1L, PNRC1, POLDIP2, PPIA, PRSS3, PSMA6, PSMB4, PSMG1, SRSF2, TCAP, TPM1, XRCC6

Column: jitc-2022-004688supp001.xlsx-S4-Unnamed_53
Genes (21): ANLN, CDK1, CES1, CKMT2, FSTL1, HRAS, IL4I1, JAG1, MSR1, NDST2, NPM1, NUP205, ORC6, PDZK1, PGAM1, POSTN, PPP4R1, PRKDC, SETD4, SYNCRIP, UQCRFS1

Column: jitc-2022-004688supp001.xlsx-S4-Unnamed_54
Genes (20): AK1, CDKN3, COL5A1, CTSV, DDT, EDEM1, FANCG, FGD6, HSPA5, ITGB8, LMNB1, MASP1, NHERF1, PCP4, PHLDA2, PIK3R3, POR, RAET1E, TNFAIP3, USP1

Column: jitc-2022-004688supp001.xlsx-S4-Unnamed_55
Genes (19): ACTN4, AEBP1, BCAT1, DTYMK, FKBP4, GALK1, GCH1, HEBP2, HEXA, HMBS, ISG20, MAOB, NOP16, PLA2G1B, PVR, RECQL4, TANK, TMPO, TTLL12

Column: jitc-2022-004688supp001.xlsx-S4-Unnamed_56
Genes (19): ASS1, C1QBP, CHEK1, FLNB, H2AX, HRH1, IL1R1, M6PR, MCM4, MTRF1, NXT2, PKM, PSMD8, PTX3, SHC1, SLC2A8, SPEG, ULBP3, WSB1

Column: jitc-2022-004688supp001.xlsx-S4-Unnamed_57
Genes (17): ATP6V0B, CHAF1A, CLP1, FANCA, HMOX1, KCNA3, LAMC2, MAD2L1, ME1, MRPL9, MSMO1, MYO9B, PSMB6, PSMD3, S100A8, SLC37A4, TALDO1

Column: jitc-2022-004688supp001.xlsx-S4-Unnamed_58
Genes (15): BIRC5, BPHL, CLEC5A, CLIC3, FUCA2, GMPPB, MCM5, MRPL11, MUCL1, ORC5, PAXIP1, PSMC4, TNFAIP6, TPI1, ZCCHC3

Column: jitc-2022-004688supp001.xlsx-S4-Unnamed_59
Genes (15): AXIN1, COX10, F3, FAM162A, FLNB, ISG20, MSH2, NFS1, ORC6, PRIM2, PSMB4, PSMC6, RAF1, STARD7, XCL1

Column: jitc-2022-004688supp001.xlsx-S4-Unnamed_60
Genes (12): ABTB2, ATRIP, HDLBP, HNRNPC, HPN, LBR, MAP2K3, PRKDC, SRMS, TROAP, VDAC2, YTHDF2

Column: jitc-2022-004688supp001.xlsx-S4-Unnamed_61
Genes (12): ABCF2, E2F3, MAP2K6, MEP1A, MIA, PHB2, PKP2, PSMA4, RNASEH2A, TDG, TIMM8B, TYRO3

Column: jitc-2022-004688supp001.xlsx-S4-Unnamed_62
Genes (12): ACO2, C3AR1, CHEK2, CLDN1, DDX21, HEXIM1, IDH1, MELK, NLRC4, ORM2, RRP9, TRAIP

Column: jitc-2022-004688supp001.xlsx-S4-Unnamed_63
Genes (11): ACVR1B, CCT2, CR1, DLD, HDDC2, IDH1, LMNB1, MUC12, PFKL, SPC24, USP1

Column: jitc-2022-004688supp001.xlsx-S4-Unnamed_64
Genes (11): COL5A1, DLD, GSR, HMGB2, LSM2, LTF, MASP1, POLE, PYCARD, TMPO, TNFRSF1B

Column: jitc-2022-004688supp001.xlsx-S4-Unnamed_65
Genes (10): CIT, CMKLR1, DDX39A, G3BP1, GALK1, INO80, NEK2, PSMA5, PSMD3, SNRPA1

Column: jitc-2022-004688supp001.xlsx-S4-Unnamed_66
Genes (10): CYBB, MAD2L1, MUCL1, MUL1, NOP56, NSDHL, POLE3, PSMD14, RNASET2, SPRTN

Column: jitc-2022-004688supp001.xlsx-S4-Unnamed_67
Genes (10): DCLRE1B, DNMT1, ERAP1, FADS1, IGF2R, MCM5, SLC37A4, SRSF3, TNFRSF9, XRCC6

Column: jitc-2022-004688supp001.xlsx-S4-Unnamed_68
Genes (10): GAL3ST1, HK2, ICOSLG, KIF22, POLR3C, PRIM2, PSMA4, PSMD2, RECQL, SRSF7

Column: jitc-2022-004688supp001.xlsx-S4-Unnamed_69
Genes (9): EIF2S2, FASTKD4, IL1R1, LBR, PANX1, POLE3, PSMA3, PSMC6, PVR

Column: jitc-2022-004688supp001.xlsx-S4-Unnamed_70
Genes (8): CCNE1, CTSL, EME1, GLA, MAVS, POLE, PSMB3, RRP9

Column: jitc-2022-004688supp001.xlsx-S4-Unnamed_71
Genes (8): A2M, EEF1E1, EZH2, LRP8, MUC12, PRMT5, SMARCC1, TP53

Column: jitc-2022-004688supp001.xlsx-S4-Unnamed_72
Genes (8): KIF22, MMS22L, PIK3CB, POLD2, POLQ, PSMB1, PSMB2, TOMM40

Column: jitc-2022-004688supp001.xlsx-S4-Unnamed_73
Genes (8): DIAPH3, FANCM, HMGCR, PSMC3, RBL1, SERPINB4, SNRPA, TSPAN14

Column: jitc-2022-004688supp001.xlsx-S4-Unnamed_74
Genes (8): CKS1B, EZH2, HDAC2, HEXIM1, LTF, NFATC2IP, PLOD2, SRC

Column: jitc-2022-004688supp001.xlsx-S4-Unnamed_75
Genes (8): AK4, C1RL, CKS1B, IMPDH2, MTHFD2, RNASET2, RPS19, WEE1

Column: jitc-2022-004688supp001.xlsx-S4-Unnamed_76
Genes (8): BUB3, CD226, CD9, DONSON, PSMD14, SEC61A1, SMARCC1, XRCC6

Column: jitc-2022-004688supp001.xlsx-S4-Unnamed_77
Genes (8): ABCE1, DEK, LCN2, POLD2, PSMD2, PSMD7, SCD, SLC7A5

Column: jitc-2022-004688supp001.xlsx-S4-Unnamed_78
Genes (7): ARPC2, E2F1, NUP153, PALB2, SERBP1, SSR1, TREM2

Column: jitc-2022-004688supp001.xlsx-S4-Unnamed_79
Genes (8): AK2, CASP8AP2, LILRB1, NRAS, PNO1, POLG, PSMA3, PSMA6

Column: jitc-2022-004688supp001.xlsx-S4-Unnamed_80
Genes (8): AMD1, CACYBP, EIF2S1, HMMR, IKBKE, MAVS, RDM1, TNFAIP3

Column: jitc-2022-004688supp001.xlsx-S4-Unnamed_81
Genes (7): ASF1B, DNAJC13, EIF2S2, IDI1, PARP14, SMC2, TAB2

Column: jitc-2022-004688supp001.xlsx-S4-Unnamed_82
Genes (7): CKAP4, DHX9, GPI, HMMR, MXD3, RIOK3, SLC25A3

Column: jitc-2022-004688supp001.xlsx-S4-Unnamed_83
Genes (7): BRCA2, CDC7, NONO, PNP, PSMB1, PSMD8, SERPINB9

Column: jitc-2022-004688supp001.xlsx-S4-Unnamed_84
Genes (7): BRCA2, CUL1, DSN1, PIK3R3, RAN, SNRPD1, SYNCRIP

Column: jitc-2022-004688supp001.xlsx-S4-Unnamed_85
Genes (7): CR2, EIF3D, FANCC, PPIA, PRKDC, SRC, TREX1

Column: jitc-2022-004688supp001.xlsx-S4-Unnamed_86
Genes (7): BRCA1, COLEC12, COX5A, FRMPD3, HSPA5, PIAS1, SLC12A2

Column: jitc-2022-004688supp001.xlsx-S4-Unnamed_87
Genes (7): CD209, CLEC4C, LCN2, PDK1, PWP1, TFDP1, UNG

Column: jitc-2022-004688supp001.xlsx-S4-Unnamed_88
Genes (7): ACACA, FBL, GRN, MCM6, NRAS, RELB, RFC2

Column: jitc-2022-004688supp001.xlsx-S4-Unnamed_89
Genes (7): C1QBP, G3BP1, HNRNPR, MCM6, MLLT11, PLD2, PSMD1

Column: jitc-2022-004688supp001.xlsx-S4-Unnamed_90
Genes (7): IKBKE, MCM7, PSMC4, SEC11A, SIN3A, TACC3, TXNL4A

Column: jitc-2022-004688supp001.xlsx-S4-Unnamed_91
Genes (6): ATP6V0D2, BIRC2, NUP50, SLC26A6, SNRPD2, XRCC6

Column: jitc-2022-004688supp001.xlsx-S4-Unnamed_92
Genes (6): GLO1, ODF2, SIGLEC15, TAB2, TACC3, TLR4

Column: jitc-2022-004688supp001.xlsx-S4-Unnamed_93
Genes (6): CEBPG, DHX9, NCBP1, PSME2, RANBP1, UBE2S

Column: jitc-2022-004688supp001.xlsx-S4-Unnamed_94
Genes (6): ADAM15, NASP, OLR1, TCF19, VDAC1, VSIG4

Column: jitc-2022-004688supp001.xlsx-S4-Unnamed_95
Genes (6): CLEC4E, CR2, S100A9, SRPK1, TRA2B, TUBG1

Column: jitc-2022-004688supp001.xlsx-S4-Unnamed_96
Genes (6): IKBKB, PLCG2, RAP2B, RPLP0, SRSF2, UBE2S

Column: jitc-2022-004688supp001.xlsx-S4-Unnamed_97
Genes (6): CMTM6, DBF4, DDX21, NASP, TBK1, UBA2

Column: jitc-2022-004688supp001.xlsx-S4-Unnamed_98
Genes (6): CNPY3, CRK, RAB44, SNRPD3, SYNCRIP, TRA2B

Column: jitc-2022-004688supp001.xlsx-S4-Unnamed_99
Genes (6): CLEC4C, DKC1, NR1H3, SHMT2, SRSF2, UBE2L3

Column: jitc-2022-004688supp001.xlsx-S4-Unnamed_100
Genes (6): ADAR, CCL7, CENPM, CKS2, GRN, PSMB3

Column: jitc-2022-004688supp001.xlsx-S4-Unnamed_101
Genes (5): CLEC4D, HMGB2, ITPR1, MSH2, PPIA

Column: jitc-2022-004688supp001.xlsx-S4-Unnamed_102
Genes (5): ACTR3, CLEC10A, CPNE1, PSMB2, SNRPB

Column: jitc-2022-004688supp001.xlsx-S5-Unnamed_7
Genes (68): ABCB6, AKR1B10, ATP1B1, BDKRB2, BTN3A1, CAMK4, CASP8, CD8A, CD96, CELSR1, CETN2, CLDN1, COX6A1, CXCL1, CXCL6, DHCR7, DKK1, EFNA5, ETS1, F3, FADS2, FFAR2, FYN, GDA, GIMAP6, GPX2, HMGCS1, HS3ST1, HSPA4L, ILDR1, INPP5D, IRF6, KLRD1, KLRK1, KRT23, LEF1, LPAR3, LRRC73, MAP4K2, MSMO1, NAPG, NET1, NLRC3, NLRC5, NLRP1, NQO1, PDX1, PMEPA1, POLR3H, PRR15, PSENEN, RAD54L, RUVBL2, S100P, SELL, SLC27A2, SPAG5, SPDEF, SPINT2, SQLE, ST6GALNAC1, TFF1, TFF3, TMEM97, TST, TUBB2A, UBE2T, WFDC2

Column: jitc-2022-004688supp001.xlsx-S5-Unnamed_8
Genes (77): ACAT2, AIMP2, ATP6V0A4, CASP8, CCL8, CCND1, CCNO, CDC45, CDH1, CKMT1B, CLDN7, COX6A1, COX6B2, CRISP2, CSF2, CXCL11, CXCL6, CXCR4, CYP51A1, EFNA4, EFNA5, ERBB2, ETS1, EXO1, F3, FFAR2, FGL1, FLT4, GBP4, GNG2, HLA-DQA1, HMGCS1, HNF1A, HOXD10, HSD11B2, INHA, IRAK4, IRF8, KCNV1, KIF23, KLF5, KLRC4, KLRK1, LIF, LRPAP1, MAPRE2, MIF, MUC13, NLRC5, NLRP4, NQO1, PIP4K2A, PLEKHS1, POLD2, POLR3G, PRKCH, RIBC2, SCG2, SDC3, SIX1, SLC27A2, SLC44A4, SLC6A8, SLC7A5, SOX9, SPR, SRXN1, TCN1, TFF3, TMED3, TOM1L1, TRAT1, TRIP13, TST, TXNIP, UBE2T, WNT5B

Column: jitc-2022-004688supp001.xlsx-S5-Unnamed_9
Genes (79): AIM2, AQP3, ATP8B1, BBOX1, CASP8, CBR3, CCL7, CD69, CD8A, CD96, CDON, CHAC1, CNTFR, CXCL1, CXCL11, DHCR7, ECT2, EEIG1, EME1, EOMES, EPHA2, FEN1, FUCA1, FURIN, FZD8, GIMAP8, GSC, GTF2H2, HAS1, HLA-DRB1, HMGCR, HMGCS1, HOXD10, IFI16, IL12B, IL18RAP, IMPDH2, IPO4, JAG1, KCNV1, KLK7, KLRC4-KLRK1, KRT15, KRT18, LCN2, LIF, LIPA, LMX1B, LRPAP1, MAP7, MARVELD3, MUC5B, NKIRAS1, NLRC3, NQO1, PCSK1N, POLR1C, PRDX2, PRDX5, PRKCB, PROC, PTPRC, PTPRF, SDC1, SLC6A8, SLC7A5, SPDEF, SPR, SRPRB, STAT4, TMEM97, TRIM29, TSPAN32, UBE2T, UMPS, UQCRQ, UVRAG, WNT5A, ZNF750

Column: jitc-2022-004688supp001.xlsx-S5-Unnamed_10
Genes (75): AIMP2, AKR1C3, ALDH1L1, AQP3, ARHGAP17, ATP1A3, AURKA, CCL7, CCR2, CD96, CDKN2A, CEL, CHEK2, COXFA4, CTBP2, DEFB1, DHX32, DUSP14, DYNC2I2, ELF1, EMB, ESRP2, EXOSC4, FA2H, FZD5, GBP4, HAL, HDAC11, HEBP2, HLA-DQA1, HLA-E, HLA-F, HMGA2, HMGCR, HOXC10, HSP90B1, HSPA4L, IER3, IKZF1, IL18RAP, IMPDH2, INHBA, INSIG1, IRAK4, IRF3, ITGB8, ITK, KIF23, KLF5, KLRC4-KLRK1, KLRD1, KRT15, MAP7, MUC3A, P2RX7, PCSK9, PDCD4, PIK3CD, PRCP, PRDX5, RAB34, RAD54L, SFN, SFRP1, SGMS1, SHH, SLC29A2, TGIF1, TMEM97, TNFRSF21, TPBG, TXNRD1, UGDH, VDR, XRCC3

Column: jitc-2022-004688supp001.xlsx-S5-Unnamed_11
Genes (74): ALOX15, B2M, B4GALNT2, BMPR1B, CALML5, CCR4, CD160, CD2, CD40LG, CDC25A, CDK6, CELSR1, CENPF, CKS1B, CLDN15, CLTA, COX6A1, COX7B, CRISP2, CYP2J2, DHCR7, DKK1, DTYMK, EPHB3, F3, FADS1, FHL2, GALE, GCLC, GINS4, GMDS, GNL3, HLA-DQA1, HLA-DRB5, HLA-E, HMGA2, HMGCS1, HSPA4L, IL17RB, IL18RAP, IQCE, IRF8, IRX3, ITGA4, KIF23, KLK8, KLRC4-KLRK1, KLRD1, LEF1, LFNG, MAPK13, MAPK8IP2, MIA, MOCOS, MUC4, ODC1, PADI3, PAX6, PDCD1LG2, PKP3, PMEPA1, PRKCB, PSTPIP1, RAD54B, SCARA5, SLA, SLC7A2, SMAD3, SPATA24, STAT6, TAGAP, TLR7, VEGFA, ZWINT

Column: jitc-2022-004688supp001.xlsx-S5-Unnamed_12
Genes (76): ABCB6, ALCAM, AURKA, BCL2, BTN3A2, BYSL, CACNG6, CBR1, CCL4, CD160, CD27, CD4, CDC45, CDKN1B, CHL1, COX8A, CRTAM, CXADR, DDC, DHCR7, DLK2, ENPP5, ETV4, EVL, FAT1, FRK, FURIN, GLRX2, GPR18, GSTP1, GZMK, HLA-B, HMGCR, HSD11B1, HTR7, HYOU1, IL18RAP, INHBA, IRF8, JAG1, KRT19, LAD1, LCK, MOCOS, MRPL40, MS4A6A, MTNR1A, MUC16, NRTN, NUF2, PEX13, PHLDA3, POLQ, PRC1, PRKCH, PXMP2, SELL, SKIL, SLAMF6, SLC22A4, SLC6A8, SRI, SRP9, SSBP1, TBK1, TJP3, TMED2, TMEM45A, TNFAIP3, TNFRSF12A, TRAF1, TUBB2A, UBA7, UQCRQ, VDAC1, VEGFA

Column: jitc-2022-004688supp001.xlsx-S5-Unnamed_13
Genes (77): ADH7, ATP2A2, AURKA, B2M, BMPR1A, BMPR1B, BNIP3, CD8A, CDH1, CNTFR, CRTAM, CXADR, CXCR4, CXCR6, DLG3, DNAJA4, DNER, DTX4, DTYMK, EEIG1, ESPL1, EVL, F3, FABP6, FADS2, FDFT1, FURIN, HDGF, HKDC1, IER3, IL7R, IRF8, KLRD1, KLRG1, LAPTM4B, LMO2, LPAR6, LTBP1, MAFB, MAGIX, MMP1, MOCOS, MUCL1, NAV2, NEFH, NLRC3, NOTCH4, NR1H3, OPLAH, PAK3, PDCD1LG2, PEX13, PFN2, PHB1, PHLDA3, PLXNB2, POLB, POLR2I, RAD51, RECQL4, S100A9, SLAMF6, SLC25A1, SLC7A11, TFAP2C, TIAM1, TIMM13, TJP3, TLR8, TM7SF2, TPBG, TRAF1, TREX1, TXN, UBE2S, UGDH, VLDLR

Column: jitc-2022-004688supp001.xlsx-S5-Unnamed_14
Genes (76): ACHE, ALDH18A1, ANG, ARHGEF6, ARX, AURKA, CASP8, CBR1, CD160, CD274, CDKN1B, CHEK1, CHST9, CKS1B, CRTAM, CTSS, CXCL3, CYB5R1, E2F7, EBP, ENG, F3, FADS1, FADS2, GPC1, HLA-B, HLA-DRB1, HNF1A, HSD11B1, ICOS, IER3, JAK1, JUN, KDM5B, KIF4A, MIF, MRPL23, MRPS18A, MUC13, NDUFA6, NIPSNAP3B, NKIRAS1, NLRC5, OAZ3, OSBP2, PC, PHLDA3, PMEPA1, POLR2C, PPP1CA, PRKCB, PSMD1, RAB22A, RAD50, RASGRP1, ROCK1, S100A9, SEC11A, SKP1, SLC25A10, SLC35B2, SLC6A8, SLC7A2, SMAD3, SORD, SOX4, SP110, ST14, STAT4, STON2, TLCD1, TMPRSS3, TOP2A, UBAC1, UQCR10, WNK2

Column: jitc-2022-004688supp001.xlsx-S5-Unnamed_15
Genes (76): ACKR3, ADH7, AGRN, ALCAM, ANKEF1, ANXA2, ARF4, BMP2, BTG1, CADM3, CASP8, CCT3, CD274, CD3G, CD48, CDK5R1, CDKN2A, CELSR1, CHADL, CLGN, CMKLR1, COX17, CR1, CSF2, DTX2, EDA2R, EME1, ERGIC3, FDXR, FGL2, FJX1, GMPPB, GPC1, GPRC5C, HLA-DRB1, HLA-E, HMOX1, IGFBP2, IL1R2, IL2RG, IL7R, INSIG1, ITGAL, MCM4, MNAT1, MRPL40, MUC21, MUC5B, NLRC5, NPM3, NRCAM, PDE6A, PHKA1, PIK3R5, POLD1, POP7, PRDX2, PRDX4, PSMA6, PTK6, PTS, RETN, SCG2, SCGB1A1, SERP1, SLAMF6, SLC4A4, SLC5A1, SLC7A5, TFAP2C, TNFAIP6, TOP2A, TXNIP, UBE2S, UQCRC1, XBP1

Column: jitc-2022-004688supp001.xlsx-S5-Unnamed_16
Genes (75): ACOT1, ADORA2B, AK2, APOBEC3F, B2M, BAK1, BIK, BIRC3, C8B, CCL5, CCR5, CD247, CD34, CEL, CIITA, CMYA5, COX7B, CP, CRTAM, CTNNB1, CTSS, CTTN, DNAH7, E2F1, FAIM, FANCI, FOXD1, G6PD, H2AX, HLA-DQB1, HLA-F, HOXD8, HSD11B2, HSD17B2, HSPA4L, IL2RA, IL7R, KLK10, LAP3, LCN2, LMNB2, MGST3, MRPL23, MUC21, MVK, NDUFS4, NOD1, NOP16, PALD1, PCDHB2, PIK3C2G, PLXNB2, PMEPA1, PRKACA, PRKD2, PROK2, PSAT1, PSMB6, PSMD1, RNF19B, SAC3D1, SERPINB9, SLC23A1, SLC35B2, SLC4A1, SLC7A11, SPC24, ST6GALNAC2, TCF7L2, TIGIT, TLE3, TSPAN8, TTK, TXK, UAP1

Column: jitc-2022-004688supp001.xlsx-S5-Unnamed_17
Genes (75): ACAT2, ACKR3, AEN, AURKA, BCL2L11, BDKRB1, BMP6, BMPR1A, CAPN5, CCL5, CD40LG, CD86, CDC25A, CDC25C, CDC45, CDH16, CDK1, CHL1, CHST6, CLDN5, CLPTM1L, COPB2, COX8A, CRLF2, CSTF2, CTSS, DHRS3, EMB, ENG, EPCAM, EPHA2, EPSTI1, FASN, FDFT1, FZD8, GCNT2, HLA-B, HLA-DPA1, HLA-DRB1, HOXB6, IL17RB, IL3RA, INSIG1, ITGB2, KLF2, KLK10, KLRC2, MAPK11, MFNG, MGST3, MRPL17, NALF1, NDUFS4, NLRC5, PBK, PGM3, POLR1C, PPFIA4, PSMB5, PYHIN1, RBX1, SAA1, SAC3D1, SAMHD1, SERP1, SLC25A1, ST6GALNAC2, THBS1, THEM4, TMEM41B, TXK, UTP20, VPS18, XRCC3, ZNF483

Column: jitc-2022-004688supp001.xlsx-S5-Unnamed_18
Genes (69): ALDOA, ATM, AURKA, BCKDHB, BMPR1B, CD69, CDK7, CKS1B, CKS2, CNTN3, DBNDD1, DNAJC12, EBP, FASLG, FBXO2, FGG, FH, FJX1, FOXM1, GNA15, GNAI2, GOLGA4, GPNMB, GPR174, HES1, HLA-DQA1, HLA-E, IFI16, IFNGR2, KRT8, LCK, MELK, MFHAS1, MUC21, MUC3A, NIPSNAP1, NME1, NR1I2, NSDHL, PC, PCOLCE2, PLK1, POLD2, POLR2C, POLR3G, PPP4C, PRDX5, PSMC4, PTS, PYGB, PYHIN1, SLC1A4, SLC26A6, SLC7A11, ST6GAL1, STAT1, STAT5B, TIAM1, TKTL1, TNFRSF1B, TNNI2, TPBG, TRIM14, TTC7B, TTK, TXNIP, UQCR10, VASH1, XRCC6

Column: jitc-2022-004688supp001.xlsx-S5-Unnamed_19
Genes (69): ACTR2, AMACR, ASF1B, BCR, CA12, CD177, CD37, CES4A, CLNK, CXCL11, CXCL9, DCTPP1, DPY30, DYNLL1, ECHS1, EPB41L2, EPHA2, ESPL1, FDFT1, FGFR3, FH, FOXP2, GGH, GMNN, GNE, HDGF, HLA-DQB1, ID1, IL10, IL12RB1, IL15, KIF2C, KLK8, KLRC1, LDHA, LYL1, MADD, MCOLN2, NGRN, NR1I2, NSDHL, OSM, PAM, PCDHB2, PDLIM4, PIK3CD, PLAU, PLD3, PRF1, PSMD8, PTPRC, PVALB, RAD51, RAD54L, SCGB1A1, SEC14L2, SEC61A1, SLAMF8, SLC25A10, SLC67A1, SREBF2, SRPRB, STAT5B, TM7SF2, TNFAIP3, TTK, UQCRC1, VAPA, ZNF771

Column: jitc-2022-004688supp001.xlsx-S5-Unnamed_20
Genes (68): AGR2, ARF1, ATP2A2, CAPN9, CCR7, CD200R1, CDC25A, CDCA3, CDK1, CEACAM6, CHPF2, CLEC10A, CLNK, CR1, CXCL11, DUSP4, EPCAM, FADS1, FARSA, FEN1, FKBP4, HAS2, HAVCR2, HLA-B, HLA-DRA, HOMER1, HSP90B1, ICAM2, IDO1, IRF8, KIF4A, LRRC1, MGST3, MIF, ODC1, OVOL2, PDXK, PHGDH, PIK3CD, PIK3R1, PLCB2, PLCG1, POLD2, PSMA6, PSMD14, PTGES, QSOX1, RAD50, RNF7, SAMD9L, SCD, SCGB1A1, SLC25A17, SLC67A1, SPATA17, STARD8, TEKT2, TIAM1, TM7SF2, TNFAIP6, TNFRSF1B, TRAF4, TTK, TXK, UQCRH, XIAP, XK, ZIK1

Column: jitc-2022-004688supp001.xlsx-S5-Unnamed_21
Genes (69): ADAMDEC1, ADCY7, ANKRD37, BANK1, C12orf42, CARD11, CCL7, CCND1, CDC25A, CENPE, CENPF, CLDN3, CLEC10A, CTSK, DHRS3, DUSP4, ECHS1, EPCAM, ERGIC3, EXO1, FAM162A, FANCA, FASN, FEN1, GATA3, GCNT2, HCLS1, ICAM2, IFI44L, IGFBP2, IRF4, ITGB3, JUP, KIR3DL1, KLK8, LCLAT1, LSR, MCM2, MKNK1, MLF1, MNS1, MRTO4, NHP2, NUDT12, PMAIP1, POLR2C, PSMA7, PYHIN1, RAB3D, RGS18, RHOD, SERPING1, SF3B5, SKAP2, SLC2A1, SLC35B1, SMPDL3A, SPATA17, TGFBR1, TMED2, TOP2A, TPD52L1, TRAT1, TSPO, TST, TTC39A, VDAC1, YIPF6, ZBED1

Column: jitc-2022-004688supp001.xlsx-S5-Unnamed_22
Genes (68): ACP5, ADCY7, ADRM1, ANLN, BIN2, BPIFA1, BRCA1, C6orf141, CCNA2, CD274, CD4, CD74, CDC25C, CHEK1, CLDN7, COX5B, CREBBP, DOCK5, DST, EFNA3, EFS, FLT3LG, FOSL1, GNAI2, HLA-DOB, HSPA9, IGF1R, IGSF3, INSIG1, IRF3, KLC2, KLRC1, LGALS9, MELK, MFHAS1, MIF, NCAPH2, NCK1, NEK2, NICOL1, NSDHL, NTMT1, ORM1, PC, PLK4, PPIF, PRC1, PSMD7, PTPN22, RASGRP1, SCARF1, SCG2, SHMT2, SLC25A4, SNRPG, SNX7, SOWAHC, SP110, SPTBN2, SRF, STAT5B, TAP2, TFCP2L1, TNFAIP3, TNFAIP6, TPBG, TRIB3, WNK3

Column: jitc-2022-004688supp001.xlsx-S5-Unnamed_23
Genes (67): ACKR3, AEN, ALPK3, ANXA4, ART3, ATP2A2, CCNF, CCR2, CD1C, CD3E, CD86, CDK4, CDK7, CENPN, CHPF, COPE, CXCL3, CYP4F11, DSP, EPCAM, ETHE1, EVC2, FRK, GGH, GINS1, HIBCH, HLA-A, HLA-DMB, HLA-DPB1, HMBS, HSBP1, IGFBP2, IQGAP2, ISOC1, JUN, KATNB1, KEAP1, LDHA, MAP4K1, MAP4K2, MKI67, MMP1, NLRC3, NME1, OAT, ORMDL2, PCLO, PCNA, PIK3CD, PSMB3, PSPH, PTTG1, RALB, RDH11, RNF183, S1PR4, SAR1B, SH2D1A, STIP1, TDRD7, TKT, TLR7, TP53BP1, TXNIP, VWF, WAS, YIF1A

Column: jitc-2022-004688supp001.xlsx-S5-Unnamed_24
Genes (68): ASF1B, AURKA, BAK1, BIRC5, CCL20, CCNB2, CD55, CDC14B, CDK1, CFP, CKS2, CLNK, COQ9, COX17, CTLA4, EPSTI1, FAM162A, FDPS, FDXR, FEN1, G0S2, GADD45B, GBF1, GNL3, GREM2, HBB, HLA-A, HSPE1, ICAM2, IDH2, IFI44, IL12B, IL18BP, IL1R2, IQGAP2, LAP3, LCLAT1, LGALS3BP, LILRB1, MAL2, MARK1, MFAP5, MGMT, MPC2, MRPL18, MUC4, NCR1, NELFE, NFYC, OVOL2, PAK4, PGRMC1, PLVAP, PPP2R3A, PRODH, RERE, SDF2L1, SH3RF2, SHC1, SLC27A2, SLC27A4, SORBS3, SRC, TLR4, VLDLR, ZFP36L2, ZNF324, ZNF593

Column: jitc-2022-004688supp001.xlsx-S5-Unnamed_25
Genes (66): ADRM1, AHCY, AK2, ALG14, ANXA6, APLP1, APOBEC3B, AQP3, CARD11, CCL20, CCR5, CD84, CHEK2, CTPS1, CXCR2, CYC1, DGKA, DHCR24, DPEP1, DSC2, EFNA3, ERCC2, FBXW10, GALE, GRB2, IFFO2, IFNAR1, IFNGR1, IL10RA, KCNIP2, KIF22, KLRC1, KRT4, LDHA, LETM1, LSM4, MFHAS1, NCR3, NDUFA13, NF2, NRG4, NUB1, ODC1, PAIP1, PDCD1LG2, PLXNB2, POLB, POLD2, PRSS22, PRSS3, PSMB7, RAB2A, RASA1, RRP12, SDC4, SLC12A2, SLC22A5, SLC25A4, SLC2A1, SLC7A1, SP110, TIMP2, TRIB3, UPB1, XBP1, ZNF239

Column: jitc-2022-004688supp001.xlsx-S5-Unnamed_26
Genes (63): ACADM, ACP5, AK2, ALDOA, ANXA2, APOC1, ARG2, B4GALT4, BGN, CCHCR1, CCR2, CCT5, CMTM3, DRC4, EI24, ENO1, ESPL1, F2R, FFAR3, FOS, FRK, G0S2, GBP4, GCLC, GPRC5B, GRPEL1, HLA-DOA, HLA-F, IRF2, ISOC1, KIF2C, MAK, MAPK11, MGMT, NCR1, NDUFS6, NELFE, NF2, PAIP1, PCDH7, PDP2, PPIB, PPP4C, PSMB4, PTH1R, RAET1E, RASGRP1, RETSAT, S100A14, SHMT2, SLC12A2, SLC7A5, SMS, SOX10, TDG, TFB2M, TMEM147, TNFRSF12A, TRIB3, VAV3, XAF1, YKT6, ZNF35

Column: jitc-2022-004688supp001.xlsx-S5-Unnamed_27
Genes (66): ADCY6, ATP2A2, BRIP1, C1QBP, CD209, CD8B, CENPE, CXCL9, CYC1, DNA2, EFS, ENTPD7, F2R, FDPS, GINS2, GOLPH3, HLA-DQA1, HLA-E, HOXB6, HSPD1, IDH2, IL2, KIF12, KIF3B, KRT19, LCP1, LDHA, MIX23, MKNK2, MTHFD2, NCOA3, NELFE, NHP2, NKX3-1, NOD1, PACRG, PARP12, PCYT2, PEX11G, PHLDA2, PIK3CG, PRTFDC1, PSAP, PSAT1, PSMD11, PTGFR, QSOX1, RERE, RNF148, RPN1, S100A6, SCGB1A1, SEC61A1, SH2D1A, SLC27A2, SOD1, SP140L, SRI, ST6GAL1, TIMP2, TMC6, TMEM41A, TNFRSF12A, UBAC1, VDAC2, WRNIP1

Column: jitc-2022-004688supp001.xlsx-S5-Unnamed_28
Genes (64): ADCY7, ANXA6, ARFGAP3, BDNF, CADM2, CCND1, CD207, CD226, CDC20, CDC42EP3, CLPB, COPRS, DGKA, DHCR24, DIO2, ECI1, EEF1E1, EIF4EBP1, FAS, FGF17, FGF18, GADD45B, GPX3, GSTA3, HLA-DRB5, HSF2BP, HSPA1L, HSPA5, IFRD2, IL12B, KGD4, KIF20A, KIF4A, LAD1, LAP3, MSTO1, NAMPT, NDUFV2, NEK2, NUP35, ORC6, ORM1, P4HA2, PCLO, PDCL3, PIK3R5, PLA2R1, PRKCB, PSMD9, PTPRR, RAE1, RRP9, SCD, SDC4, SESN1, SGPP2, SORD, TAB2, TMEM140, TMEM70, TUBB3, UGDH, UNG, ZNF365
